Paper: PMC12663594
Source: Rummagene, which extracts columns of genes from supplementary tables. Genes are given as human symbols even where the study used another organism, and not in the table's order.

Column: 41598_2025_Article_26763.nxml-Table_1-Function_number; 41598_2025_Article_26763.nxml-Table_2-Function_number
Genes (8): ATP5PF F10 F2 F3 F5 F7 F8 F9
